Source: Rummagene, which extracts columns of genes from supplementary tables. Genes are given as human symbols even where the study used another organism, and not in the table's order.

Genes (10): ALB, TP53, AKT1, STAT3, INS, TNF, IL1B, IL6, IFNG, PPARG
Column: fphar-15-1449985.nxml-TABLE_1-Gene

Paper: PMC11387165
